Paper: PMC11661992
Source: Rummagene, which extracts columns of genes from supplementary tables. Genes are given as human symbols even where the study used another organism, and not in the table's order.

Column: 41698_2024_780_MOESM1_ESM.docx-6-Supplementary_Table_2_Primers_used_for_the_RT-qPCR
Genes (5): BIRC5, BIRC2, CFLAR, GAPDH, XIAP
